Paper: PMC4136783
Source: Rummagene, which extracts columns of genes from supplementary tables. Genes are given as human symbols even where the study used another organism, and not in the table's order.

Column: pone.0104281.s001.pdf-2-ABCA4
Caption: cases and members who were available for sampling are recorded in Table S1 in **File S1**  Supplementary figure and tables. (PDF)  Click here for additional data file
Genes (19): ABCC6, ADAM9, AHI1, AIPL1, ALMS1, ARL6, ARMS2, ATXN7, BBS1, BBS10, BBS12, BBS2, BBS4, BBS5, BBS7, BBS9, BEST1, C2, C3

Column: pone.0104281.s001.pdf-2-CA4
Caption: cases and members who were available for sampling are recorded in Table S1 in **File S1**  Supplementary figure and tables. (PDF)  Click here for additional data file
Genes (19): CABP4, CACNA1F, CACNA2D4, CC2D2A, CDH23, CEP290, CERKL, CFB, CFH, CHM, CLN3, CLRN1, CNGA1, CNGA3, CNGB1, CNGB3, CNNM4, COL2A1, COL9A1

Column: pone.0104281.s001.pdf-2-COL11A1
Caption: cases and members who were available for sampling are recorded in Table S1 in **File S1**  Supplementary figure and tables. (PDF)  Click here for additional data file
Genes (19): ADGRV1, CRB1, CRX, CYP4V2, DMD, EFEMP1, ELOVL4, ERCC6, EYS, FBLN5, FSCN2, FZD4, GNAT1, GNAT2, GRK1, GRM6, GUCA1A, GUCA1B, WHRN

Column: pone.0104281.s001.pdf-2-GUCY2D
Caption: cases and members who were available for sampling are recorded in Table S1 in **File S1**  Supplementary figure and tables. (PDF)  Click here for additional data file
Genes (19): HMCN1, HTRA1, IDH3B, IMPDH1, INPP5E, INVS, IQCB1, JAG1, KCNJ13, KCNV2, KLHL7, LCA5, LRAT, LRP5, MERTK, MFRP, MKKS, MTTP, MYO7A

Column: pone.0104281.s001.pdf-2-NDP
Caption: cases and members who were available for sampling are recorded in Table S1 in **File S1**  Supplementary figure and tables. (PDF)  Click here for additional data file
Genes (19): NPHP1, NPHP3, NPHP4, NR2E3, NRL, NYX, OAT, OFD1, OPA1, OPA3, OPN1LW, OPN1MW, OPN1SW, OTX2, PANK2, PAX2, PCDH15, PDE6A, PDE6B

Column: pone.0104281.s001.pdf-2-PDE6C
Caption: cases and members who were available for sampling are recorded in Table S1 in **File S1**  Supplementary figure and tables. (PDF)  Click here for additional data file
Genes (19): PDZD7, PEX1, PEX2, PEX7, PGK1, PHYH, PITPNM3, PRCD, PROM1, PRPF3, PRPF31, PRPF6, PRPF8, PRPH2, RAX2, RB1, RBP3, RBP4, RD3

Column: pone.0104281.s001.pdf-2-RDH12
Caption: cases and members who were available for sampling are recorded in Table S1 in **File S1**  Supplementary figure and tables. (PDF)  Click here for additional data file
Genes (19): RDH5, RGR, RGS9, RGS9BP, RHO, RIMS1, RLBP1, ROM1, RP1, RP2, RP9, RPE65, RPGR, RPGRIP1, RPGRIP1L, RS1, SAG, SDCCAG8, SEMA4A

Column: pone.0104281.s001.pdf-2-SNRNP200
Caption: cases and members who were available for sampling are recorded in Table S1 in **File S1**  Supplementary figure and tables. (PDF)  Click here for additional data file
Genes (19): SPATA7, TEAD1, TIMM8A, TIMP3, TLR3, TLR4, TMEM126A, TOPORS, TREX1, TRIM32, TRPM1, TSPAN12, TTC8, TTPA, TULP1, UNC119, USH1C, USH1G, USH2A

Column: pone.0104281.s001.pdf-5-USH2A
Caption: cases and members who were available for sampling are recorded in Table S1 in **File S1**  Supplementary figure and tables. (PDF)  Click here for additional data file
Genes (6): CNGA1, FSCN2, KCNV2, RP1, RP9, TLR4

Column: pone.0104281.s001.pdf-6-C2
Caption: cases and members who were available for sampling are recorded in Table S1 in **File S1**  Supplementary figure and tables. (PDF)  Click here for additional data file
Genes (10): AHI1, CEP290, CRB1, DMD, HMCN1, PDE6B, PDZD7, RPGR, USH2A, WHRN

Column: pone.0104281.s001.pdf-7-HMCN1
Caption: cases and members who were available for sampling are recorded in Table S1 in **File S1**  Supplementary figure and tables. (PDF)  Click here for additional data file
Genes (8): CDH23, CNGB1, ERCC6, MYO7A, NPHP1, RP1, RPGR, USH2A

Column: pone.0104281.s001.pdf-12-5925272
Caption: cases and members who were available for sampling are recorded in Table S1 in **File S1**  Supplementary figure and tables. (PDF)  Click here for additional data file
Genes (7): BBS10, CC2D2A, CDH23, CEP290, EYS, HMCN1, USH2A

Column: pone.0104281.s001.pdf-13-137193331
Caption: cases and members who were available for sampling are recorded in Table S1 in **File S1**  Supplementary figure and tables. (PDF)  Click here for additional data file
Genes (6): BBS1, BBS2, CDH23, INPP5E, OFD1, TLR4

Column: pone.0104281.s001.pdf-15-5969225
Caption: cases and members who were available for sampling are recorded in Table S1 in **File S1**  Supplementary figure and tables. (PDF)  Click here for additional data file
Genes (11): AHI1, CDH23, CNGB3, COL2A1, DMD, FSCN2, INVS, MYO7A, NR2E3, RGS9, USH1G

Column: pone.0104281.s001.pdf-15-NPHP4
Caption: cases and members who were available for sampling are recorded in Table S1 in **File S1**  Supplementary figure and tables. (PDF)  Click here for additional data file
Genes (6): ABCA4, BBS12, CRB1, CYP4V2, EYS, USH2A

Column: pone.0104281.s001.pdf-21-PROM1
Caption: cases and members who were available for sampling are recorded in Table S1 in **File S1**  Supplementary figure and tables. (PDF)  Click here for additional data file
Genes (10): ADGRV1, COL11A1, MFRP, NR2E3, PHYH, RP2, RPGR, RS1, TRPM1, USH2A

Column: pone.0104281.s001.pdf-24-USH2A
Caption: cases and members who were available for sampling are recorded in Table S1 in **File S1**  Supplementary figure and tables. (PDF)  Click here for additional data file
Genes (6): CDH23, INPP5E, RPGRIP1, USH1C, USH2A, VCAN

Column: pone.0104281.s001.pdf-26-NPHP4
Caption: cases and members who were available for sampling are recorded in Table S1 in **File S1**  Supplementary figure and tables. (PDF)  Click here for additional data file
Genes (10): ABCA4, BBS2, CACNA1F, ELOVL4, GUCA1B, KCNV2, MYO7A, PROM1, TLR4, USH2A

Column: pone.0104281.s001.pdf-31-PEX7
Caption: cases and members who were available for sampling are recorded in Table S1 in **File S1**  Supplementary figure and tables. (PDF)  Click here for additional data file
Genes (9): BBS1, BBS12, CC2D2A, FSCN2, GRM6, KCNV2, MFRP, RGS9, RIMS1

Column: pone.0104281.s001.pdf-33-ABCA4
Caption: cases and members who were available for sampling are recorded in Table S1 in **File S1**  Supplementary figure and tables. (PDF)  Click here for additional data file
Genes (10): ADGRV1, BBS1, EYS, INPP5E, LRP5, MYO7A, RP1, SPATA7, VCAN, WHRN

Column: pone.0104281.s001.pdf-35-HMCN1
Caption: cases and members who were available for sampling are recorded in Table S1 in **File S1**  Supplementary figure and tables. (PDF)  Click here for additional data file
Genes (11): ADAM9, ADGRV1, ALMS1, EYS, GRM6, IQCB1, MYO7A, NPHP3, PDE6C, PEX1, RDH12

Column: pone.0104281.s001.pdf-37-NPHP4
Caption: cases and members who were available for sampling are recorded in Table S1 in **File S1**  Supplementary figure and tables. (PDF)  Click here for additional data file
Genes (11): ADGRV1, CEP290, FZD4, HMCN1, KCNV2, OFD1, PAX2, PEX1, TLR4, USH2A, VCAN

Column: pone.0104281.s001.pdf-39-94508316
Caption: cases and members who were available for sampling are recorded in Table S1 in **File S1**  Supplementary figure and tables. (PDF)  Click here for additional data file
Genes (11): AIPL1, BBS10, C2, CDH23, CEP290, DMD, MKKS, OPN1LW, RBP3, TRPM1, TTC8

Column: pone.0104281.s001.pdf-45-USH2A
Caption: cases and members who were available for sampling are recorded in Table S1 in **File S1**  Supplementary figure and tables. (PDF)  Click here for additional data file
Genes (11): ADGRV1, AHI1, BBS10, BBS12, CC2D2A, CNGB3, DMD, PCDH15, PROM1, TLR4, WFS1

Column: pone.0104281.s001.pdf-47-NPHP1
Caption: cases and members who were available for sampling are recorded in Table S1 in **File S1**  Supplementary figure and tables. (PDF)  Click here for additional data file
Genes (10): ADGRV1, AHI1, CA4, CEP290, DMD, MYO7A, PRPH2, RGS9, RPGR, TRPM1
